Paper: PMC11928689
Source: Rummagene, which extracts columns of genes from supplementary tables. Genes are given as human symbols even where the study used another organism, and not in the table's order.

Column: 41419_2025_7522_MOESM1_ESM.docx-0-GENE
Genes (9): FGFR2, EREG, CMPK2, MKX, RAB39B, INHBE, OASL, HMOX1, CHMP4C
